Paper: PMC9001947
Source: Rummagene, which extracts columns of genes from supplementary tables. Genes are given as human symbols even where the study used another organism, and not in the table's order.

Column: fendo-13-826167.nxml--GENE
Caption: or with KH. Syndromic hypoglycemias caused by mutations in known genes are listed in **Table 1**  Genes associated to HypoglycemiaHyperinsulinemic HypoglycemiaABCC8KCNJ11GLUD1GCKHADHSCHNF4ASLC16A1UCP2HNF1AINSRHK1Glycogen storage diseasesG6PC1SLC37A4AGLGBE1PYGLPHKA2PHKBPHKG2SLC2A2GYS2Gluconeogenesis defectsFBP1PCK1Hereditary fructose intoleranceALDOBGalactosemiaGALTGALECongenital disorders of glycosylationPMM2MPIALG6ALG3PGM1β-oxidation defectsSLC22A5CPT1ASLC25A20CPT2ACADVLHADHAHADHBACADMACADSHADHETFAETFBETFDHKetogenesis defectsHMGCS2HMGCLKetolysis defectsACAT1Organic acidemiaMMUTMMAAMMABPCCAPCCBIVDMaple syrup urine diseaseBCKDHABCKDHBDBTDLDTyrosinemia type 1FAHAdenosine kinase deficiencyADKMitochondrial DNA depletion syndromeMPV17DGUOKSUCLG1TWNKTFAMPOLGOther genesAPPL1BLKCELGKHNF1BIGF1RINSKLF11MAFANEUROD1PAX4PDX1SLC5A1SLC25A13ACAD9Syndromic HypoglycemiaCDKN1CCACNA1CNSD1GPC3HRASDIS3L2KMT2DKDM6AGHRPHOX2BTRMT10AARID1BCHD7CREBBPEP300JAG1RNF125AKT2PIK3R2AKT3PIK3CACCND2APC2PLAGL1CACNA1DNew GenesNCOR1IGF2BP1SLC5A2NEK11FOXA2EIF2S3DNAJC3
Genes (111): SLC16A1, CPT1A, HNF4A, NSD1, CPT2, BCKDHA, PHKG2, ALG3, PDX1, HADHB, TFAM, CDKN1C, EP300, INS, PCK1, SLC25A13, HADH, DNAJC3, IVD, ACADM, PHKB, NEK11, SLC5A2, KLF11, CCND2, GBE1, TRMT10A, DGUOK, IGF2BP1, GK, HK1, DLD, SLC25A20, PIK3CA, FOXA2, ACAT1, GCK, FBP1, CACNA1C, PLAGL1, DIS3L2, ACADVL, ETFA, ABCC8, GPC3, CREBBP, AKT3, ACAD9, SLC2A2, ACADS, SLC37A4, CEL, PIK3R2, ETFB, MPV17, POLG, HMGCS2, CHD7, APC2, EIF2S3, SLC22A5, NEUROD1, BCKDHB, AGL, NCOR1, SLC5A1, MMUT, G6PC1, GALE, GLUD1, PMM2, DBT, ADK, KCNJ11, ALDOB, CACNA1D, BLK, MAFA, HNF1B, PCCA, GYS2, HMGCL, TWNK, ALG6, IGF1R, JAG1, PCCB, ARID1B, RNF125, GALT, MMAA, MPI, PAX4, UCP2, PGM1, HRAS, AKT2, FAH, PHOX2B, HNF1A, APPL1, GHR, KDM6A, PHKA2, KMT2D, PYGL, MMAB, INSR, HADHA, SUCLG1, ETFDH
